Gene lists read by software from the paper's tables and supplementary files (Rummagene). Names were converted to human gene symbols, whatever the organism studied; row order is not kept.

Genes (33): ACACB, ADGRG7, ALB, CCDC175, CX3CR1, ENTPD1, EPAS1, FAAP24, FGF23, GLT6D1, GPRC5A, HOXB6, HTT, ICE1, KIAA1217, LAX1, LCT, LPCAT2, LRRC63, MYH14, NTN5, P2RX7, PKD1L1, PLXNC1, PSAP, PTPRC, PUS7L, SCIN, SVIL, TASOR2, TDRD6, TICAM1, TTF2
Column: msy161.nxml--Gene
Caption: positive selection (≥1 subterranean lineage) and one site deemed to be a convergent substitution (**table 3**)  Amino Acid Sites Identified as Both Convergent (PP > 0.5) and under Positive Selection between Subterranean Species Pairs, and Subterranean and Nonsubterranean Species PairsALBCX3CR1EPAS1FAAP24FAM208BFGF23GLT6D1GPRC5AHOXB6HTTMYH14SCINSVILTDRD6P2RX7PSAPPTPRCPUS7LENTPD1GPR128LPCAT2PLXNC1ACACBKIAA1217LCTNTN5PKD1L1TICAM1CCDC175LAX1LRRC63TTF2KIAA0947

Paper: PMC6188548
